Paper: PMC12751630
Source: Rummagene, which extracts columns of genes from supplementary tables. Genes are given as human symbols even where the study used another organism, and not in the table's order.

Column: 12889_2025_Article_25778.nxml-Table_2-Participant
Genes (6): C2 C3 C4A C5 C6 C7
